Gene lists read by software from the paper's tables and supplementary files (Rummagene). Names were converted to human gene symbols, whatever the organism studied; row order is not kept.

Genes (28): BTD, SERPINI1, ADA2, POFUT2, ARSG, HSPA13, IL4I1, ASAH2, CREG1, RNASE6, DNASE1, FUCA2, SCPEP1, MAN2B2, RNASET2, ARSK, SMPDL3A, PTGDS, CLU, PLOD1, EPDR1, ERAP1, AOAH, POFUT1, NAAA, SUMF2, PLD3, RNASE1
Column: v1.xml-Table_2-Gene

Genes (6): CCZ1, SLC35F6, TMEM192, TMEM74, MFSD8, HGSNAT
Column: v1.xml-Table_3-Gene

Paper: PMC2684028
